Gene lists read by software from the paper's tables and supplementary files (Rummagene). Names were converted to human gene symbols, whatever the organism studied; row order is not kept.

Genes (898): AATF ABCF1 ABCF2 ABT1 ACAD11 ACIN1 ACTG1 ACTL6A ACTR1A ACTR3 ADAR AFF4 AHCTF1 AHR AIFM1 ALDOA ALYREF ANKRD16 ANXA1 ANXA5 AP1M1 AP2M1 AP3D1 APEX1 API5 APOBEC3C APTX ARG1 ARHGEF2 ARNT ARPC3 ASF1A ASH2L ASPH ATAD3A ATAD3B ATAD5 ATF2 ATF6 ATF7 ATP5F1A ATP5F1B ATP5F1C ATP5PO AURKB AZGP1 BANF1 BANP BAZ1A BAZ1B BBX BCAS2 BCOR BEND3 BLM BOP1 BRIX1 BUB3 C12orf43 C19orf53 C1QBP C1orf35 C8orf33 CABIN1 CACYBP CALR CAND1 CANX CAPRIN1 CAPZA1 CASP14 CAT CBX3 CBX4 CBX8 CCAR1 CCDC137 CCT2 CCT3 CCT4 CCT5 CCT6A CCT7 CCT8 CDC27 CDC5L CDCA2 CDCA7L CEBPZ CENPB CENPS CEP170 CETN2 CFL1 CHAF1A CHAF1B CHD1L CHD4 CHD7 CHERP CHLSN CHRAC1 CHTOP CKAP2 CKAP2L CKAP5 CKB CLTC CMAS CNP COPA CPSF1 CPSF2 CPSF6 CPSF7 CREB1 CRNKL1 CS CSTF3 CTCF CUL1 CXXC5 CYCS DACH1 DACH2 DAZAP1 DBT DCLRE1B DDB1 DDX1 DDX17 DDX18 DDX21 DDX23 DDX24 DDX27 DDX31 DDX39A DDX39B DDX41 DDX47 DDX5 DDX50 DDX51 DDX52 DDX54 DDX55 DDX56 DEK DHX15 DHX30 DHX33 DHX37 DHX8 DHX9 DIDO1 DIMT1 DKC1 DLGAP5 DLX6 DNAJA1 DNAJA2 DNAJA3 DNAJB6 DNAJC8 DNAJC9 DNMT1 DNTTIP1 DPM1 DPY30 DSC1 DSG1 DSP DYNC1H1 E2F6 EBNA1BP2 EEF1B2 EEF1D EEF1G EEF2 EFTUD2 EHMT1 EHMT2 EIF4A1 EIF4A3 EIF5B EIF6 ELAVL1 ELOA ELOB ELOC EMD EMG1 ENAH ENO1 ENY2 ERCC4 ERH ESF1 ESRRA EWSR1 EXOSC1 EXOSC10 EXOSC2 EXOSC3 EXOSC4 EXOSC5 EXOSC6 EXOSC7 EXOSC8 EXOSC9 FABP5 FANCM FAR1 FARSA FASN FAU FBL FBLL1 FBXO11 FEN1 FIP1L1 FLNA FLNB FLYWCH1 FMR1 FOXA1 FOXC1 FTSJ3 FUBP1 FUS FXR2 G3BP1 GALNTL6 GAPDH GAR1 GART GATAD2A GDI2 GLI3 GLYR1 GNL2 GNL3 GNL3L GPATCH4 GRSF1 GRWD1 GSTP1 GTF2I GTF3C1 GTF3C2 GTF3C3 GTF3C4 GTPBP4 H1-10 H1-2 H3C15 H4C1 HACD3 HADHA HCFC1 HCFC2 HDAC1 HDGF HEATR1 HELLS HIRA HLTF HMGB3 HNRNPA0 HNRNPA3 HNRNPAB HNRNPC HNRNPD HNRNPDL HNRNPF HNRNPH1 HNRNPH2 HNRNPH3 HNRNPK HNRNPL HNRNPM HNRNPR HNRNPU HNRNPUL1 HOXA10 HOXA11 HOXA5 HOXA9 HOXB6 HOXB9 HOXC9 HOXD11 HOXD13 HP1BP3 HPRT1 HS2ST1 HSP90AA1 HSP90AB1 HSP90B1 HSPA5 HSPA8 HSPA9 HSPD1 HSPE1 IGF2BP1 IGHMBP2 IK ILF2 ILF3 IMPDH2 INO80 IRS4 ISG20L2 ISL1 ISL2 JARID2 JRKL JUP KAT8 KDM1B KDM2B KHDRBS1 KHSRP KIF18A KIF18B KIF20B KIF22 KIF23 KIF4A KLHL7 KMT2A KMT2B KMT2C KNOP1 KPLCE KPNA2 KPNA3 KPNB1 KPRP KRI1 KRR1 L3MBTL2 L3MBTL3 LAS1L LBR LDHA LDHB LIG3 LLPH LMNB1 LRRC59 LUC7L2 LUC7L3 LYAR MAGT1 MAP7D3 MAPRE1 MARK2 MATR3 MAX MBD2 MBD4 MCCC1 MCM10 MCM2 MCM3 MCM4 MCM5 MCM6 MCM7 MCTS1 MDC1 MDH2 MECP2 MEN1 MGA MIDEAS MKI67 MLLT1 MORF4L2 MPG MPHOSPH10 MPHOSPH6 MPRIP MRE11 MRM3 MRPL11 MRPL54 MRTO4 MSANTD3 MSH2 MSH3 MSH6 MSI2 MSL1 MSL2 MSN MT-CO2 MTA2 MTDH MTF2 MTNAP1 MTREX MYBBP1A MYC MYEF2 MYH10 MYH9 MYL12B MYL6 MYL6B MYO1D MYO5A MYPOP NAIF1 NAT10 NBN NCAPD3 NCAPG2 NFIC NFRKB NGDN NIFK NIP7 NKAP NKRF NKX2-5 NMNAT1 NOC3L NOC4L NOL10 NOL6 NOL7 NOL9 NOLC1 NOM1 NONO NOP14 NOP16 NOP2 NOP53 NOP56 NOP58 NPM1 NPM3 NR2C1 NR2C2 NR2F1 NR2F2 NSA2 NSD1 NSD2 NSD3 NTHL1 NUCLEOLIN NUDT21 NUP160 NUP93 NUSAP1 NXF1 ORC1 P4HB PA2G4 PABPC1 PABPN1 PAICS PARD3 PARP1 PARP2 PATZ1 PAX6 PAX9 PBRM1 PC PCBP1 PCBP2 PCGF1 PCGF6 PCNA PDCD11 PDIA3 PDIA6 PDS5A PDS5B PELP1 PES1 PFN1 PGAM1 PGAM5 PGK1 PHB1 PHB2 PHC2 PHF2 PHF3 PHF6 PHF8 PIN4 PINX1 PIP PKM PLEKHO1 PLK1 PLRG1 PLS3 PLXNA1 PNKP PNN POLB POLDIP3 POLE3 POLG POLG2 POLR1A POLR1B POLR1C POLR1E POLR1G POLR2E POLR2H POLRMT POM121C POMGNT2 POP1 PPA1 PPIA PPIB PPIH PPP1CA PPP1CB PPP1CC PRDX1 PRDX3 PRKDC PRMT1 PRP4K PRPF19 PRPF3 PRPF38B PRPF4 PRPF40A PRPF6 PRPF8 PSIP1 PSMD3 PSPC1 PTBP1 PTMA PTPN13 PUF60 PWP1 PWP2 RAB13 RACGAP1 RACK1 RAD23B RAD50 RADX RAI14 RAN RANBP1 RANGAP1 RBBP4 RBBP5 RBBP6 RBBP7 RBM10 RBM14 RBM15 RBM15B RBM17 RBM25 RBM28 RBM3 RBM34 RBM39 RBM4 RBM45 RBM5 RBM8A RBPJ RCC1 RCC2 RCN2 RECQL RFC1 RFC2 RFC3 RFC4 RFC5 RFX5 RFXANK RFXAP RIF1 RING1 RMI1 RMI2 RMP24 RMP64 RNF2 RNPS1 RP9 RPA1 RPA3 RPF2 RPL10 RPL10A RPL11 RPL12 RPL13 RPL14 RPL15 RPL18 RPL18A RPL19 RPL21 RPL22 RPL22L1 RPL23 RPL23A RPL24 RPL27 RPL27A RPL28 RPL29 RPL3 RPL30 RPL31 RPL32 RPL34 RPL35 RPL35A RPL36 RPL37A RPL38 RPL4 RPL5 RPL6 RPL7 RPL7A RPL7L1 RPL8 RPL9 RPLP1 RPLP2 RPN1 RPN2 RPP38 RPS11 RPS12 RPS13 RPS14 RPS15 RPS15A RPS16 RPS17 RPS18 RPS19 RPS19BP1 RPS2 RPS23 RPS24 RPS25 RPS27 RPS29 RPS3 RPS3A RPS4X RPS5 RPS6 RPS7 RPS8 RPS9 RPSA RRBP1 RRP1 RRP12 RRP1B RRP7A RRS1 RSL1D1 RTCB RTRAF RUNX3 RUVBL1 RUVBL2 S100A7 SAFB SAFB2 SAMD1 SAP18 SART1 SCAF4 SCD SDAD1 SEPHS1 SERBP1 SERPINB12 SF1 SF3A1 SF3A3 SF3B1 SF3B2 SF3B3 SF3B4 SF3B5 SF3B6 SFPQ SGF29 SKI SKIC8 SKP1 SLC25A1 SLC25A11 SLC25A3 SLC25A5 SLC25A6 SLX9 SMARCA1 SMARCA4 SMARCA5 SMARCAL1 SMARCC1 SMC1A SMC3 SMC4 SMU1 SNRNP200 SNRNP40 SNRNP70 SNRPA SNRPA1 SNRPB2 SNRPC SNRPD1 SNRPD2 SNRPD3 SNRPE SNRPF SNW1 SPEN SPTAN1 SPTBN1 SPTY2D1 SRBD1 SREK1 SRFBP1 SRP14 SRP68 SRP72 SRPK1 SRRM1 SRSF1 SRSF10 SRSF11 SRSF2 SRSF3 SRSF4 SRSF5 SRSF6 SRSF7 SRSF9 SSB SSBP1 STAU1 STRAP STT3B SUB1 SUGP2 SUPT20H SUPT3H SURF6 SUZ12 SYNCRIP TADA1 TADA2B TADA3 TAF15 TAF1C TAF2 TAF3 TAF4 TAF5 TAF5L TAF6 TAF6L TAGLN2 TBC1D10B TBL2 TBL3 TBX2 TBX3 TCERG1 TCOF1 TCP1 TDP1 TECR TEFM TERF2 TERF2IP TEX10 TFAM TFAP4 TFDP1 TGM1 TGM3 THOC2 TIAL1 TICRR TIGD2 TIMM13 TKT TMA16 TMPO TOP1 TOP2A TOP2B TOP3A TP53 TPI1 TPM3 TPR TPT1 TRA2A TRA2B TRIM28 TRIP12 TRMT10C TTF1 TUBB4B TUFM TWNK TXN U2AF1 U2AF2 U2SURP UBA1 UBE2I UBE2L3 UBE2N UBN1 UBN2 UBP1 UBTF UCHL5 UHRF1 UPF3B USP36 USP39 UTP14A UTP15 UTP18 UTP20 VCP VEZF1 VIM VPS72 VRK1 VRK2 VRK3 WDR18 WDR3 WDR36 WDR5 WDR6 WDR76 WIZ WRN WTAP XPC XPO1 XRCC1 XRCC5 XRCC6 XRN2 YTHDC1 YWHAE YWHAQ YWHAZ ZBTB10 ZBTB2 ZC3H11A ZC3H18 ZC3HAV1 ZCCHC17 ZFHX4 ZIC2 ZIC3 ZMYND11 ZNF106 ZNF207 ZNF281 ZNF292 ZNF512B ZNF593 ZNF638 ZNF644
Column: ADVS-13-e11925-s003.xlsx-HEK293T_experiment_1-Gene_names

Paper: PMC13042984
